Paper: PMC13715909
Gene lists read by software from the paper's tables and supplementary files (Rummagene). Names were converted to human gene symbols, whatever the organism studied; row order is not kept.

Column: v1.xml-Table_1-Family_ID
Genes (8): F10, F11, F2, F3, F5, F7, F8, F9

Column: v1.xml-Table_2-Unnamed_0
Genes (9): ATP5PF, F10, F11, F2, F3, F5, F7, F8, F9
